Gene lists read by software from the paper's tables and supplementary files (Rummagene). Names were converted to human gene symbols, whatever the organism studied; row order is not kept.

Genes (16): CCR7 CD1C CD4 CD79A CD8A CD8B HLA-DPA1 HLA-DQB1 HLA-DRA IRF5 ITGAM ITGAX MS4A4A NRP1 PTGS2 VSIG4
Column: atm-10-22-1213.nxml--Immune_cell
Caption: cell marker, CD8+ T cell marker, M1 macrophage marker, neutrophil marker, and DC marker (**Table 2**)  The relationships between SMS expression and immune marker genes expression in HNSC in TCGA databaseB cellCD79ACD8+ T cellCD8BCD4+ T cellM1 macrophageIRF5PTGS2M2 macrophageVSIG4MS4A4ANeutrophilITGAMCCR7Dendritic cellHLA-DQB1HLA-DRAHLA-DPA1CD1CNRP1ITGAX

Paper: PMC9761182
